Paper: PMC12647799
Source: Rummagene, which extracts columns of genes from supplementary tables. Genes are given as human symbols even where the study used another organism, and not in the table's order.

Column: 41467_2025_65444_MOESM1_ESM.pdf-4-Peroxina; 41467_2025_65444_MOESM9_ESM.xlsx-Supplementary_Fig_9-Gene
Genes (11): PEX1, PEX10, PEX12, PEX13, PEX14, PEX19, PEX2, PEX3, PEX5, PEX6, PEX7
